Paper: PMC12071668
Source: Rummagene, which extracts columns of genes from supplementary tables. Genes are given as human symbols even where the study used another organism, and not in the table's order.

Column: ijms-26-04005.nxml-Table_1-Target
Genes (5): FLT3 CD33 BCL2 IDH2 IDH1
